Source: Rummagene, which extracts columns of genes from supplementary tables. Genes are given as human symbols even where the study used another organism, and not in the table's order.

Genes (24): FGFR2, TP53, EGFR, ERBB2, POLE, MAP2K1, FGFR1, ALK, NRAS, AKT1, DDR2, ERBB4, KRAS, PIK3CA, FBXW7, CTNNB1, SMAD4, MET, BRAF, FGFR3, STK11, HRAS, PTEN, NOTCH1
Column: 12920_2021_952_MOESM1_ESM.docx-0-24_gene_panel_design_3
Caption: The clinical utility of the **1**  Additional file 1: Table S1. Title: Genomic Regions and fusions analyzed with the 24 and 50 gene panels. Additional file 2: Table S2. Title: Gene alterations detected by the 161 gene panel. Description: The frequency of the different mutation types (SNVs, indels, CNV, fusions) for each gene is reported. Additional file 3: Table S3. Title: Alterations identified by the 161 gene panel in the 610 patients analyzed. Description: Genomic alterations and level of evidence of the variants detected in the 610 patients analyzed. The tumor type, age of diagnosis and gender are also reported. Additional file 4: Table S4. Title: Biomarker's summary in the 610 patients included in the study. Description: Patients' categorization based on TIER classification of their most clinically significant variant and immunotherapy biomarkers’ results are reported. Additional file 5: Figure S1. Title and description: Pancreatic cancer patients' categorization based on TIER classification of their most clinically significant variant. A. Pancreatic cancer patients' categorization based on TIER classification of their most clinically significant variant. Patients were categorized in the following categories: No Biomarker: Patients with no biomarker available, 1B: Patients harboring biomarkers with strong evidence of correlation to treatment, 2C.1 KRAS: Patients with a single finding in the KRAS gene, 2C.1: Patients with biomarkers related to off-label treatment. B. Percentage of patients with On-label and off-label mutations identified and the type of alterations detected. Genes of the homologous recombination complex are labeled in blue. Additional file 6: Figure S2. Title and description: Lung cancer patients' categorization based on TIER classification. A. Lung cancer patients' categorization based on TIER classification of their most clinically significant variant. The following categories were used:, 1A.1: Patients with biomarkers related to on-label treatment, 1B: Patients harboring biomarkers with strong evidence of correlation to treatment, 2C.1: Patients with biomarkers related to off-label treatment, 1A.2R; 2C.1: Patients harboring a KRAS mutation related to resistance to treatment plus an off-label, 1A.2R: Patients harboring a KRAS mutation related to EGFR TKIs resistance, 2.C.2: Patients B. % of patients with On-label and off-label mutations identified and the type of alterations detected. Genes of the homologous recombination complex are labeled in blue. Additional file 7: Figure S3. Title and description: Breast cancer patients' categorization based on the TIER classification. A. Patients' categorization based on TIER classification of their most clinically significant variant. The following categories were used: No Biomarker: Patients with no biomarker available, 1A.1: Patients with biomarkers related to on-label treatment, 2C.1: Patients with biomarkers related to off-label treatment, 2C.2: Patients with biomarkers related t [...]

Genes (50): HRAS, FGFR2, RET, EGFR, SMO, ATM, SMARCB1, NOTCH1, EZH2, JAK3, TP53, KIT, GNAS, PIK3CA, SMAD4, KDR, CDKN2A, CSF1R, MPL, PTPN11, MLH1, IDH1, AKT1, FBXW7, NPM1, HNF1A, ERBB2, ERBB4, BRAF, SRC, IDH2, STK11, KRAS, ALK, NRAS, FGFR3, APC, CTNNB1, GNA11, CDH1, ABL1, RB1, PDGFRA, JAK2, GNAQ, FLT3, FGFR1, VHL, MET, PTEN
Column: 12920_2021_952_MOESM1_ESM.docx-0-50_gene_panel_3

Genes (92): FANCA, MRE11, PTCH1, POLE, PTPN11, FBXW7, CHEK2, RNF43, AKT3, ESR1, ERBB2, FGFR1, SLX4, KNSTRN, PDGFRA, RB1, TSC1, GNAS, FANCD2, RSPO3, JAK2, MTOR, FGFR2, AKT1, CCND1, CCND2, HRAS, PIK3CA, FGFR3, FOXL2, ERBB3, ABL1, BRCA1, AR, NBN, VHL, NF1, TP53, IDH1, RET, SPOP, GNAQ, RSPO2, RAD50, ATM, HNF1A, GATA3, BRCA2, TSC2, NOTCH2, TERT, CDK4, ATR, PALB2, BAP1, MSH2, SMARCB1, ROS1, GNA11, CTNNB1, JAK3, KIT, NFE2L2, CDKN2A, ERG, SMARCA4, CREBBP, CDKN2B, PPP2R1A, ATRX, EGFR, MSH6, SMAD4, MET, PMS2, PIK3R1, SETD2, KRAS, ARID1A, CDK12, APC, NF2, STK11, BRAF, MLH1, NRAS, PPARG, FBXO11, NOTCH1, NOTCH3, SF3B1, PTEN
Column: 12920_2021_952_MOESM1_ESM.docx-1-GENE

Paper: PMC8045191
